Paper: PMC3419320
Gene lists read by software from the paper's tables and supplementary files (Rummagene). Names were converted to human gene symbols, whatever the organism studied; row order is not kept.

Column: v1.xml-Table_2-Treg-associated_markers
Genes (5): ICOS, CTLA4, FOXP3, TNFRSF18, ITGAE
